Gene lists read by software from the paper's tables and supplementary files (Rummagene). Names were converted to human gene symbols, whatever the organism studied; row order is not kept.

Genes (7): CDHR4, FBXO5, H3C1, IGFBP1, MT1E, SLC30A10, SOX5
Column: fsurg-10-1090700.nxml--Gene_id
Caption: The regression coefficients (**Table 2**)  The regression coefficients 7 CS-related prognostic genesH3C1IGFBP1SLC30A10FBXO5SOX5MT1ECDHR4

Genes (1100): A2M, AAK1, ABCA8, ABI3, ABL1, ACADVL, ACD, ACLY, ADAMTS5, ADCK5, ADCY5, ADIPOR2, ADPGK, AFF4, AGO1, AGO3, AGO4, AGPAT2, AGT, AGTR1, AIFM1, AKR1B1, AKT1, AKT1S1, AKT3, ALDH1A3, ALDH3A2, ALG6, ALOX15B, AMBRA1, ANAPC1, ANAPC10, ANAPC11, ANAPC15, ANAPC16, ANAPC2, ANAPC4, ANAPC5, ANAPC7, ANP32B, ANXA3, ANXA5, AOPEP, APEX1, APLP1, APOC3, APOD, APOE, APOL1, APOL3, APP, APTX, AR, ARG2, ARHGAP1, ARL6IP4, ARPC1B, ARRDC4, ASF1A, ASPH, ATF2, ATF3, ATF7IP, ATG10, ATG12, ATG13, ATG14, ATG16L1, ATG3, ATG4A, ATG5, ATG7, ATM, ATOSB, ATP5PO, ATR, AURKA, AXL, B2M, B4GALT7, BACE1, BAG3, BAK1, BATF2, BAX, BCL2, BCL2L12, BCL2L2, BCL6, BDNF, BECN1, BGLAP, BHLHE40, BIRC3, BLCAP, BLK, BLM, BLOC1S3, BLVRA, BMAL1, BMI1, BMP2, BMPR1A, BRAF, BRAP, BRCA1, BRCA2, BRD7, BSCL2, BTG3, BTN1A1, BUB1B, BUB3, C14orf93, C18orf32, C1QA, C1QB, C1QC, C2orf42, C3, C4A, C7, CABIN1, CACNA1A, CALR, CAT, CATSPERG, CAV1, CAVIN1, CBX2, CBX4, CBX6, CBX7, CBX8, CCDC174, CCDC34, CCDC59, CCDC85B, CCL3, CCN1, CCN2, CCNA1, CCNA2, CCND1, CCND2, CCND3, CCNE1, CCNE2, CD163L1, CD44, CD82, CDC16, CDC23, CDC25B, CDC26, CDC27, CDC42, CDC50A, CDHR4, CDK1, CDK18, CDK2, CDK2AP1, CDK4, CDK6, CDK7, CDKN1A, CDKN1B, CDKN1C, CDKN2A, CDKN2AIP, CDKN2B, CDKN2C, CDKN2D, CEBPA, CEBPB, CENPA, CETP, CGAS, CHEK1, CHEK2, CHMP5, CHPF2, CIP2A, CISD2, CITED2, CKB, CLDN1, CLIC4, CLIP1, CLOCK, CLTB, CLU, CNR1, COL10A1, COL17A1, COL1A1, COL1A2, COL3A1, COQ7, COX7A1, CPEB1, CREB1, CREBBP, CREG1, CRYAB, CRYZL1, CSNK1A1, CSNK1E, CSNK2A1, CTC1, CTF1, CTNNAL1, CTNNB1, CTSS, CXCL1, CXCL14, CXCL2, CXCL8, CYP1B1, CZIB, DBN1, DCLK1, DDA1, DDB2, DDIT3, DEK, DERL1, DGAT1, DGCR8, DGKA, DHCR24, DHPS, DHRS7, DHX9, DIO2, DLL3, DLX2, DNAI3, DNAI4, DNAJA3, DPY30, DUSP16, DUSP3, DUSP6, DYNC2I2, DYNLT3, E2F1, E2F2, E2F3, ECRG4, EED, EEF1A1, EEF1E1, EEF2, EEFSEC, EFCAB14, EFEMP1, EGF, EGFR, EGR1, EHF, EHMT1, EHMT2, EIF2S2, EIF5A2, ELMOD1, ELN, EMD, ENDOG, EP300, EP400, EPHA3, EPOR, EPS8, ERBB2, ERCC1, ERCC2, ERCC3, ERCC4, ERCC5, ERCC6, ERCC8, ERF, ERRFI1, ESM1, ESR1, ETS1, ETS2, EWSR1, EZH2, F3, FAM234B, FAS, FASTK, FBXO31, FBXO5, FCGR2A, FCGR2B, FEN1, FGF21, FGF23, FGFR1, FH, FILIP1L, FKBP8, FLT1, FN1, FOS, FOXD4L1, FOXM1, FOXO1, FOXO3, FOXO4, FXR1, FZR1, G6PD, GABARAP, GABARAPL1, GABARAPL2, GABBR2, GAPDH, GATA4, GBE1, GBP2, GBX2, GCA, GCLC, GCLM, GDF11, GFAP, GFY, GH1, GHR, GHRH, GHRHR, GKN1, GLB1, GMFG, GMPR, GNG11, GNS, GOT1, GPN3, GPNMB, GPR155, GPX1, GPX4, GRB2, GRK6, GRN, GSK3A, GSK3B, GSN, GSR, GSS, GSTA1, GSTA4, GSTP1, GTF2H2, GUK1, H1-0, H1-1, H1-2, H1-3, H1-4, H1-5, H2AB1, H2AC14, H2AC18, H2AC19, H2AC20, H2AC4, H2AC6, H2AC7, H2AC8, H2AJ, H2AX, H2AZ1, H2AZ2, H2BC1, H2BC10, H2BC11, H2BC12, H2BC12L, H2BC13, H2BC14, H2BC15, H2BC17, H2BC21, H2BC26, H2BC3, H2BC4, H2BC5, H2BC6, H2BC7, H2BC8, H2BC9, H3-3A, H3-3B, H3-4, H3C1, H3C10, H3C11, H3C12, H3C13, H3C14, H3C15, H3C2, H3C3, H3C4, H3C6, H3C7, H3C8, H4C1, H4C11, H4C12, H4C13, H4C14, H4C15, H4C2, H4C3, H4C4, H4C5, H4C6, H4C8, H4C9, HAUS4, HAUS5, HBA1, HBG1, HBG2, HBP1, HBS1L, HCST, HDAC1, HDAC2, HDAC3, HDAC4, HELLS, HEPACAM, HERC5, HESX1, HIC1, HIF1A, HIRA, HIVEP1, HJURP, HK3, HLA-G, HMGA1, HMGA2, HMGB1, HMGB2, HMGN2, HNRNPA1, HNRNPM, HNRNPR, HOXB7, HOXC4, HPS5, HRAS, HSD17B2, HSF1, HSP90AA1, HSPA1A, HSPA1B, HSPA2, HSPA5, HSPA8, HSPA9, HSPB2, HSPD1, HTATIP2, HTRA2, HTT, ICAM1, ID1, ID2, ID4, IFI16, IFI27, IFIT1, IFIT2, IFNB1, IFNG, IGF1, IGF1R, IGF2, IGFBP1, IGFBP2, IGFBP3, IGFBP4, IGFBP5, IGFBP6, IGFBP7, IGSF3, IKBKB, IL1A, IL1B, IL2, IL24, IL2RG, IL3, IL32, IL33, IL6, IL6R, IL6ST, IL7, IL7R, ING1, ING2, INHBA, INS, INSR, IPCEF1, IRF1, IRF3, IRF5, IRF7, IRS1, IRS2, ISG15, ISG20, ITGAM, ITGB1BP2, ITGB4, ITPK1, ITPKB, ITSN2, IVNS1ABP, JAK2, JCAD, JCHAIN, JMJD7, JUN, JUND, KANTR, KAT5, KAT6A, KCNA3, KCNJ12, KDM4A, KDM5B, KDM6B, KIAA1671, KIR2DL4, KL, KLC1, KMT2A, KRAS, KSR2, LAMP1, LAMP2, LAPTM5, LATS1, LCAT, LDAF1, LEO1, LEP, LEPR, LGALS3, LGALS9, LIMA1, LIMK1, LIMS1, LITAF, LMNA, LMNB1, LRP10, LRP2, LYZ, MAD2L1, MAGEA2, MAGEA2B, MAGEB6, MAGOH, MAGOHB, MAMDC4, MAP1LC3A, MAP1LC3B, MAP1LC3C, MAP2K1, MAP2K2, MAP2K3, MAP2K4, MAP2K6, MAP2K7, MAP3K3, MAP3K5, MAP3K6, MAP3K7, MAP4K1, MAP4K4, MAPK1, MAPK10, MAPK11, MAPK12, MAPK14, MAPK3, MAPK7, MAPK8, MAPK9, MAPKAPK2, MAPKAPK3, MAPKAPK5, MAPT, MARCHF5, MAST1, MATK, MAX, MCL1, MCRS1, MDH1, MDM2, MDM4, ME1, ME2, MECP2, MED1, MGST1, MIF, MINK1, MLH1, MLKL, MLST8, MME, MMP1, MMP14, MMP3, MMP9, MNT, MOB3A, MORC3, MOV10, MPEG1, MRE11, MRPS24, MSN, MSRA, MT-CO1, MT1E, MT1F, MTOR, MVK, MXD1, MXD4, MXI1, MYC, MYD88, MYLK, NADK, NANOG, NBN, NCOR1, NCOR2, NCSTN, NDN, NDRG1, NDUFA12, NDUFC1, NEK1, NEK4, NEK6, NEURL3, NFE2L1, NFE2L2, NFKB1, NFKB2, NFKBIA, NGF, NGFR, NINJ1, NKIRAS1, NME2, NOG, NOL3, NOTCH3, NOX4, NPC2, NPM1, NR2E1, NR3C1, NRF1, NRG1, NRM, NSMCE2, NT5C, NTAQ1, NTN4, NUAK1, NUDT1, NUP62, OASL, OPA1, OPTN, OTX2, OVGP1, P3H1, P4HA2, PAK4, PAM, PAPPA, PARP1, PATZ1, PAWR, PBRM1, PCGF2, PCIF1, PCK1, PCMT1, PCNA, PCSK6, PDCD10, PDCD4, PDGFB, PDGFRA, PDGFRB, PDHA1, PDIK1L, PDK1, PDLIM1, PDP2, PDPK1, PDZD2, PEA15, PEBP1, PEX19, PEX5, PHC1, PHC2, PHC3, PIAS4, PIK3C2A, PIK3C3, PIK3CA, PIK3CB, PIK3CG, PIK3R1, PIK3R5, PIM1, PIN1, PKM, PLA2G4C, PLA2R1, PLAT, PLAU, PLCG2, PLK2, PLK3, PLOD1, PLXNA3, PMAIP1, PMCH, PML, PMVK, PNPT1, POFUT2, POLA1, POLB, POLD1, POLG, PON1, POT1, POU1F1, POU5F1, PPARA, PPARG, PPARGC1A, PPM1B, PPM1D, PPP1CA, PPP2R5B, PRDX1, PRELP, PRKCA, PRKCD, PRKCH, PRKDC, PRMT6, PROP1, PROX1, PRPF19, PSEN1, PSMB5, PSMD11, PSMD14, PSTPIP2, PTCHD4, PTEN, PTGES3, PTGS2, PTK2, PTK2B, PTPN1, PTPN11, PTTG1, PYCR1, R3HCC1L, RAB13, RAB31, RAB5B, RABGGTA, RAC1, RAD21, RAD50, RAD51, RAD52, RAE1, RAF1, RAI14, RAPGEF4, RASA3, RASSF3, RB1, RB1CC1, RBBP4, RBBP7, RBL1, RBL2, RBM10, RBM14, RBP2, RBX1, RECQL4, RELA, RET, RFPL4A, RGL2, RGN, RHOB, RICTOR, RIGI, RING1, RNASEL, RND3, RNF103, RNF111, RNF2, RNF213, ROMO1, RPA1, RPL7A, RPS27A, RPS6KA1, RPS6KA2, RPS6KA3, RPS6KA6, RRAS, RSL1D1, RSPO3, RTEL1, RUNDC1, RUNX1, RUVBL2, S100A11, S100A4, S100A6, S100B, SAMD9L, SARAF, SCMH1, SCOC, SDHC, SELENOH, SENP1, SENP2, SENP7, SERPINB2, SERPINE1, SERPING1, SFN, SFPQ, SGK1, SH3GLB1, SHC1, SIK1, SIM2, SIN3A, SIN3B, SIRT1, SIRT3, SIRT6, SIRT7, SIX1, SLC10A3, SLC13A1, SLC13A3, SLC16A14, SLC16A3, SLC16A7, SLC23A3, SLC25A45, SLC30A10, SLC39A1, SLC39A2, SLC39A3, SLC39A4, SLC4A4, SLC9A7, SLCO2B1, SMAD3, SMAD4, SMARCA4, SMARCB1, SMC5, SMC6, SMCO3, SMG1, SMPD1, SMURF2, SNAI1, SNCA, SNCG, SNRPA, SOCS1, SOCS2, SOD1, SOD2, SOD3, SORBS2, SOS1, SOX2, SOX5, SP1, SPARC, SPI1, SPIDR, SPIN1, SPOP, SPP1, SPRTN, SQSTM1, SRC, SREBF1, SRF, SRPX, SRPX2, SRSF1, SRSF2, SRSF4, SRSF7, SST, SSTR3, STAT1, STAT3, STAT5A, STAT5B, STK11, STK32C, STK38L, STK40, STUB1, STX3, SUMO1, SUN1, SUPT5H, SUZ12, SYK, TAC3, TACC3, TAF1, TAF13, TAF6, TAP1, TBP, TBX2, TBX3, TCF3, TECR, TERF1, TERF2, TERF2IP, TERT, TES, TFAP2A, TFAP4, TFDP1, TFDP2, TGFB1, TGFB1I1, THAP6, THAP7, THBS1, THOC6, TINF2, TLR3, TMCO6, TMED10, TMEM217, TMEM59, TMEM87B, TMSB4X, TNF, TNFAIP2, TNFAIP3, TNFRSF10C, TNFRSF18, TNFSF13, TNFSF13B, TNFSF15, TNIK, TNRC6A, TNRC6B, TNRC6C, TOLLIP, TOP1, TOP2A, TOP2B, TOP3B, TP53, TP53BP1, TP63, TP73, TPCN2, TPP2, TPR, TPRG1L, TRA2B, TRAP1, TRAPPC12, TRIM28, TRIM35, TRNAU1AP, TRPM8, TRPV1, TSPAN12, TSPAN13, TSPYL5, TWIST1, TXN, TXNIP, TYK2, UBA52, UBB, UBC, UBE2C, UBE2D1, UBE2E1, UBE2I, UBE2S, UBE4B, UBN1, UBTD1, UCHL1, UCP1, UCP2, UCP3, UFM1, UGT2B15, ULK1, ULK3, UQCRC1, USF2, USP1, UVRAG, VAMP8, VASH1, VAT1, VCP, VEGFA, VENTX, VIM, VTN, VWF, WFDC1, WNT1, WNT16, WNT2, WRN, WT1, WWP1, XAF1, XPA, XRCC5, XRCC6, YAP1, YBX1, YPEL3, YWHAZ, ZBTB12, ZBTB7A, ZDHHC12, ZFP36, ZFYVE1, ZKSCAN3, ZMAT3, ZMIZ1, ZMPSTE24, ZNF148, ZNF2, ZNF277, ZNF354A, ZNF490, ZNF564, ZNF628, ZNF674, ZNFX1, ZNHIT1
Column: Table1.xlsx-Sheet1-Gene_ID

Paper: PMC9905418
